Paper: PMC8978354
Gene lists read by software from the paper's tables and supplementary files (Rummagene). Names were converted to human gene symbols, whatever the organism studied; row order is not kept.

Column: 12891_2022_Article_5277.nxml--Genes
Caption: the significantly expressed genes was determined based on the AUC, specificity, and sensitivity (Table **1**)  Diagnostic specificity, sensitivity, and AUC values of 17 DEGs as determined by ROC analysisADAMDEC1RASGRP1GZMBCXCL13GPR1IL7RCCL18CD247GCH1QPCTGZMHZIC1CXCL10SCRG1CD3DTNFAIP3SEL1L3
Genes (17): SEL1L3, GZMH, CMKLR2, CXCL13, QPCT, GCH1, TNFAIP3, RASGRP1, CCL18, SCRG1, CD247, ZIC1, IL7R, CXCL10, GZMB, CD3D, ADAMDEC1
